Source: Rummagene, which extracts columns of genes from supplementary tables. Genes are given as human symbols even where the study used another organism, and not in the table's order.

Genes (20): ABCD1, ATL1, CAPN1, CYP2U1, CYP7B1, DDHD1, FARS2, FXN, KCNA2, KIF1A, KIF5A, KMT2B, NIPA1, POLR3A, SACS, SPAST, SPG11, SPG7, SYNE1, WASHC5
Column: ENE-33-e70475.nxml-TABLE_1-Gene

Genes (8): CAPN1, CYP2U1, KIF5A, KMT2B, POLR3A, SPAST, SPG11, SPG7
Column: ENE-33-e70475.nxml-TABLE_2-Gene

Genes (16): ABHD12, ADAR, AFG3L2, ALDH18A1, ALS2, AMPD2, AP4B1, AP4E1, AP4M1, AP4S1, AP5Z1, ARL6IP1, ARSA, ARSI, ATL1, ATP13A2
Column: ENE-33-e70475-s001.docx-0-ABCD1

Genes (15): AUH, B4GALNT1, BICD2, BSCL2, CAPN1, CCT5, CPT1C, CYP27A1, CYP2U1, CYP7B1, DARS2, DCTN1, DDHD1, DDHD2, DNM2
Column: ENE-33-e70475-s001.docx-0-ATP2B4

Genes (16): ERLIN1, ERLIN2, EXOSC3, FA2H, FARS2, FLRT1, FXN, GAD1, GALC, GAN, GBA2, GFAP, GJC2, GLB1, GLRX5, GRID2
Column: ENE-33-e70475-s001.docx-0-ENTPD1

Genes (16): HSPD1, IBA57, IFIH1, KCNA2, KCND3, KIF1A, KIF1C, KIF26B, KIF5A, KLC2, L1CAM, LYST, MAG, MARS2, MECP2, MMADHC
Column: ENE-33-e70475-s001.docx-0-HEXA

Genes (16): MTRFR, NIPA1, NPC1, NPC2, NT5C2, OPA1, OPA3, PDHX, PEX16, PGAP1, PLA2G6, PLP1, PNPLA6, POLR3A, POLR3B, PRKN
Column: ENE-33-e70475-s001.docx-0-MTPAP

Genes (16): PSAP, PSEN1, RAB3GAP2, REEP1, REEP2, RETREG1, RNASEH2B, RTN2, SACS, SCN8A, SDHA, SETX, SLC16A2, SLC17A5, SLC25A15, SLC2A1
Column: ENE-33-e70475-s001.docx-0-PRNP

Genes (16): SPART, SPAST, SPG11, SPG21, SPG7, SPR, STUB1, SYNE1, TBP, TECPR2, TFG, TTC19, TTPA, TUBB4A, UBQLN2, UCHL1
Column: ENE-33-e70475-s001.docx-0-SLC33A1

Genes (9): VAMP1, VCP, VPS37A, VWA3B, WASHC5, WDR48, ZFR, ZFYVE26, ZFYVE27
Column: ENE-33-e70475-s001.docx-0-USP8

Paper: PMC12820346
